Source: Rummagene, which extracts columns of genes from supplementary tables. Genes are given as human symbols even where the study used another organism, and not in the table's order.

Genes (18): KDM5C, KDM1A, KDM5B, KDM2B, KDM6A, KDM4B, PHF8, KDM6B, KDM7A, KDM1B, KDM3A, KDM4C, KDM4D, KDM2A, KDM4A, KDM5A, KDM3B, KDM8
Column: mmc1.pdf-0-geneSymbol; mmc2.pdf-65-geneSymbol

Genes (34): CYB561, HEATR3, TRA2B, DBH, SMYD3, HAND2, FBXL17, BEGAIN, MYL12A, ELP4, FBXL7, NONO, GABPB1, DACH1, SERBP1, RFX3, E2F6, SRSF2, TTC28, GNB1L, PCF11, GPC6, TRIB2, ASCL1, MAPK6, RNASEH1, BCAS3, HSPA8, MAML3, ERMARD, CDK19, BCL2, CYGB, EXOC4
Column: mmc1.pdf-2-Common; mmc2.pdf-67-Common

Genes (43): NUP37, THG1L, RBFOX1, NBEA, IGF2, CCNL1, FNDC10, DAP, SLC8A1, ASS1, TBL2, UBE3C, ATR, SPACA9, SPATC1L, MYCN, SLC30A9, GNAO1, LIN28B, EEFSEC, TIMM10, SLC7A2, SRD5A3, RRP15, TRMT61A, LDAH, ABCF2, XTBD1, DNAAF10, C6orf120, PTRHD1, DTD2, GATAD1, PRKCE, U2SURP, TMEM18, ALK, RPUSD2, STOML1, CENPP, LIG4, PYCR1, ME1
Column: mmc1.pdf-2-MNA; mmc2.pdf-67-MNA

Genes (37): STK39, HDAC2, QKI, TIAM1, OPN3, ZEB1, MAGI2, HMGA2, MAGI1, TFAP2B, TRIM24, PHOX2B, FGFRL1, IRAK4, PLPPR5, MED18, RPL22L1, DOCK11, EML5, ZFR, NTSR1, CADM1, RBMX, CHSY1, BEND3, LAMB3, CEP170, INSM2, MEIS2, CSNK1G3, EHBP1, ISL1, ZMYND11, BMPR1B, PUM2, PDE3B, GAS1
Column: mmc1.pdf-2-Non-MNA; mmc2.pdf-67-Non-MNA

Paper: PMC10983111
